Source: Rummagene, which extracts columns of genes from supplementary tables. Genes are given as human symbols even where the study used another organism, and not in the table's order.

Genes (24): AP3B1 CSK FHOD1 GNAQ GNAZ GP1BA GP1BB GP5 GRB2 LCP2 MYLK PDE5A PPP1CA PTK2 PTPRJ RAP1GDS1 RGS18 SRC STIM1 STX11 STX4 STX7 TLN1 VPS18
Column: proteomes-05-00031.nxml--Short_Name
Caption: concentration of 57 peptides and 45 corresponding platelet proteins with high accuracy and precision (**Table 1**)  Endogenous concentration of selected platelet peptides. All quantifiable peptides (concentration ≥ LLOQ (lower limit of quantification)) with their respective concentration in fmol/μg, standard deviation, coefficient of variation (CV), and LLOQ are shown. The concentration was calculated as the mean of all measurements. Proteins are grouped according to their functional classification.1 Uniprot accession for each protein; 2 Protein name; 3 Protein name abbreviation; 4 Analyzed peptide sequence; 5 Calculated concentration of endogenous peptide; 6 Standard deviation of calculated concentration; 7 Coefficient of variation of calculated concentration; 8 Lower limit of quantification of each peptideCSKFAK1FHOD1GDIBGDIR1GDS1GNAQGNAZGP1BAGP1BBGPVGRB2ITB1ITB3KGP1KPCDKSYKLCP2LOX12LY66FMK01MYLKNHRF1NPS3APA24APDE5APP1APTN6PTPRJRHG01RHG06SRCTLN1TRML1AP3B1SNAASNP29STIM1STX4STX7STX11VPS18ITA2ITA2BRGS18

Paper: PMC5748566
